Gene lists read by software from the paper's tables and supplementary files (Rummagene). Names were converted to human gene symbols, whatever the organism studied; row order is not kept.

Genes (38): ACTA2 AEN APOBEC3H ASCC3 ASTN2 BAX CCNG1 CDC50A CDKN1A CMBL DCP1B DDB2 FAS FBXO22 FDXR GADD45A GLS2 IER5 MAMDC4 MAP4K4 MDM2 PCNA PHLDA3 PHPT1 PPM1D RPS27L SAC3D1 SESN1 SLC7A6 TMPRSS7 TNFRSF10B TNFRSF10D TNFSF4 TNFSF8 TP53INP1 TRIAP1 XPC ZNF79
Column: 1755-8794-7-43.pdf-7-Radiation_type

Genes (27): ANKRA2 ARHGEF3 BTG3 CCDC90B CD70 DRAM1 E2F7 EDA2R FAM20B FHL2 GDF15 GSS H4C2 IGFBP4 ISCU ISG20 LAMC3 NUDT15 PCNX2 POLH PRKAB1 RETSAT RTL8A TOB1 TRIM22 TRIM32 ZNF337
Column: 1755-8794-7-43.pdf-8-BBC3

Genes (39): ACTA2 AEN ANKRA2 APOBEC3H ARHGEF3 ASCC3 ASTN2 BAX BBC3 CCNG1 CD70 CDC50A CMBL DDB2 FAS FBXO22 FDXR GADD45A GLS2 GSS H4C2 IER5 MAMDC4 MAP4K4 PCNA PHLDA3 PHPT1 PPM1D RPS27L SESN1 SLC7A6 TNFRSF10B TNFRSF10D TNFSF4 TNFSF8 TP53INP1 TRIAP1 TRIM32 XPC
Column: 1755-8794-7-43.pdf-10-Radiation_type

Genes (26): BTG3 CCDC90B CDKN1A DCP1B DRAM1 E2F7 EDA2R FAM20B FHL2 GDF15 IGFBP4 ISCU ISG20 LAMC3 MDM2 NUDT15 PCNX2 POLH PRKAB1 RETSAT RTL8A SAC3D1 TMPRSS7 TOB1 TRIM22 ZNF337
Column: 1755-8794-7-43.pdf-11-ZNF79

Paper: PMC4128605
